Paper: PMC8261504 (part 91 of 183)
Source: Rummagene, which extracts columns of genes from supplementary tables. Genes are given as human symbols even where the study used another organism, and not in the table's order.

Column: ADVS-8-2101458-s006.xlsx-S_Table_8_1_TCGA-Unnamed_48
Caption: Supporting Table 8.1  Click here for additional data file
Genes (2203): AAMDC, AASS, AATF, ABCA1, ABCB7, ABCC3, ABHD4, ABI3BP, ABL1, ABL2, ACAA1, ACAA2, ACACA, ACACB, ACAD10, ACADL, ACADSB, ACAP2, ACOT1, ACOX3, ACSL1, ACSL4, ACSM3, ACSM5, ACTA1, ACTA2, ACTC1, ACTG1, ACTL6A, ACTN1, ACTN2, ACTN4, ACVRL1, ACY3, ACYP1, ADAM15, ADAM8, ADAMTS14, ADAMTS15, ADAMTS19, ADAMTS5, ADAMTSL2, ADAMTSL3, ADARB1, ADCK1, ADCY1, ADCY2, ADCY4, ADCY5, ADCY6, ADCY9, ADGRA2, ADGRD2, ADGRE1, ADGRF5, ADGRG1, ADGRG3, ADH1C, ADH4, ADH6, ADIPOR2, ADK, ADM, ADORA1, ADORA2B, AEN, AFP, AGRN, AGT, AGTR1, AHI1, AHNAK, AICDA, AIRE, AKAP1, AKAP10, AKAP12, AKAP13, AKAP8, AKAP9, AKIRIN2, AKR1A1, AKT1, AKT2, AKT3, ALDH18A1, ALDH1A1, ALDH1A3, ALDH1B1, ALDH3A2, ALDH3B1, ALDH6A1, ALDH7A1, ALDH8A1, ALDOB, ALDOC, ALKBH3, ALX3, AMD1, ANAPC11, ANAPC5, ANGPTL2, ANGPTL4, ANKH, ANKRA2, ANO8, ANP32B, ANXA1, ANXA11, AP1G1, AP1M1, AP1S2, AP2A1, AP2A2, AP3B1, AP4S1, APBA1, APEX1, APH1B, APLP1, APOA1, APOC1, APOE, APOF, APP, AQP4, AR, AREG, ARF3, ARFGAP3, ARHGAP23, ARHGAP27, ARHGAP28, ARHGDIB, ARHGEF16, ARHGEF25, ARHGEF5, ARHGEF9, ARID5B, ARIH1, ARL14, ARL2BP, ARMC8, ARMCX3, ARPC1B, ARPP21, ARRB2, ARRDC4, ART1, ASAH2B, ASAP2, ASF1B, ASPH, ASS1, ATAD2, ATF1, ATM, ATOX1, ATP1A2, ATP1A4, ATP1B2, ATP2A2, ATP2A3, ATP2C1, ATP5F1D, ATP5IF1, ATP5PO, ATP6V1C2, ATP6V1F, ATP6V1G1, ATP8A1, ATP8B4, ATXN1, ATXN2, AURKA, AVL9, AVPR1A, AZIN1, B2M, B3GALNT2, B3GNT5, B4GALT1, BAD, BAMBI, BAZ1A, BAZ2B, BBLN, BBOX1, BCAM, BCAP31, BCL10, BCL2, BCL2A1, BCL2L11, BCL6, BCR, BDKRB1, BDNF, BECN2, BET1, BEX1, BEX2, BGN, BICD1, BIK, BIRC3, BIRC5, BLMH, BLNK, BLOC1S2, BLOC1S5, BLZF1, BMAL1, BMERB1, BMI1, BMP2, BMP4, BMP5, BMP6, BMP8A, BNIP2, BNIP3, BPTF, BRCA1, BRCA2, BSG, BSPRY, BST2, BTF3, BTG3, BTN1A1, BTN3A3, BTNL9, BUB1B, C1R, C1orf21, C3AR1, C4BPB, C5, C5AR1, C8A, C8G, CA11, CA4, CA9, CACNA1C, CACNA1E, CACNA1G, CACNA1H, CACNA1I, CACNA2D3, CACNB3, CACNB4, CACNG1, CAD, CADM1, CALB1, CALM1, CALM2, CALM3, CALY, CAMK1, CAMK2A, CAMKK2, CANX, CAP2, CAPN5, CAPSL, CARNS1, CASP7, CASQ2, CAT, CAV1, CAVIN2, CBFB, CBL, CBLB, CBX4, CCBE1, CCDC146, CCDC170, CCDC28A, CCDC34, CCDC80, CCDC93, CCL1, CCL11, CCL18, CCL2, CCL22, CCL28, CCL5, CCN1, CCN4, CCNA2, CCNB1, CCNB2, CCND1, CCND2, CCNF, CCNH, CCP110, CCR2, CD14, CD177, CD1C, CD1E, CD24, CD247, CD34, CD38, CD3D, CD3E, CD44, CD47, CD52, CD53, CD59, CD63, CD68, CD69, CD7, CD74, CD83, CD9, CD93, CDC123, CDC20, CDC23, CDC25A, CDC42, CDC42BPB, CDC42EP4, CDC45, CDC6, CDC7, CDCA5, CDCA7, CDH1, CDH11, CDH13, CDH2, CDH3, CDK1, CDK14, CDK16, CDK19, CDK5R1, CDK6, CDKN1C, CDKN2A, CDKN2B, CDKN2C, CDKN2D, CDR2, CDX2, CEACAM6, CEBPA, CEBPB, CEBPD, CELF2, CENPA, CENPC, CENPE, CENPF, CENPN, CES1, CFAP126, CFB, CFH, CFI, CGAS, CHAF1B, CHEK1, CHIA, CHIT1, CHMP4A, CHP2, CHPF2, CHRNA5, CHST7, CHST8, CHUK, CITED2, CKAP2, CKAP4, CKB, CKS1B, CKS2, CLCN3, CLCN7, CLCNKA, CLDN14, CLDN18, CLDN4, CLEC11A, CLEC4E, CLIC6, CLK2, CLNS1A, CLTB, CNGA3, CNIH3, CNN3, CNOT6L, CNP, CNR1, CNTF, CNTN1, CNTRL, COA5, COL17A1, COL1A2, COL26A1, COL3A1, COL4A1, COL4A3, COL4A5, COL5A3, COL6A1, COL7A1, COL9A1, COL9A2, COLEC12, COMT, COPRS, COPS5, COX6B1, COX6B2, COX7A1, COX7A2L, CP, CPM, CPNE3, CPSF3, CPSF6, CREB1, CREB3, CREB3L3, CREB3L4, CRIM1, CRIP1, CRIP2, CRKL, CROT, CRTAP, CRYAB, CRYBA2, CSE1L, CSF2RB, CSNK1D, CSNK1G2, CSNK2A1, CSNK2A2, CSNK2B, CSRNP1, CST3, CST6, CTDSP2, CTLA4, CTNNA1, CTNND1, CTRL, CTSC, CTSF, CTSG, CTSH, CTSZ, CUBN, CWH43, CXADR, CXCL1, CXCL10, CXCL11, CXCL13, CXCL2, CXCL3, CXCL8, CXCR3, CXXC5, CYB561, CYB561D2, CYB5A, CYB5B, CYB5R1, CYBB, CYCS, CYLC2, CYP11B1, CYP1A1, CYP26A1, CYP26B1, CYP27A1, CYP27B1, CYP2C8, CYP2J2, CYP4A11, CYRIB, CYS1, DAP3, DAPK1, DAPK3, DAZAP1, DCAF13, DCAF7, DCBLD1, DCN, DCTN2, DCTN6, DCUN1D4, DDOST, DDR1, DDR2, DDX10, DDX11, DDX46, DEFB135, DENND1B, DENND2B, DHTKD1, DHX33, DHX37, DHX9, DIAPH2, DIAPH3, DIO3, DIPK1A, DIS3, DKC1, DKK3, DLC1, DLL3, DLL4, DLX4, DMD, DMP1, DNAAF1, DNAH5, DNAJA1, DNAJB1, DNAJB9, DNAJC15, DNAJC5, DND1, DNM1, DNM3, DNMBP, DNMT1, DNMT3B, DONSON, DPP3, DPP7, DPPA3, DPYS, DPYSL2, DRC4, DRD1, DSCAM, DTL, DTX2, DUSP1, DUSP10, DUSP4, DUSP5, DUSP6, DUT, DVL2, DVL3, DYNC1H1, DYRK1B, E2F2, E2F5, E2F8, EBF1, EBF3, EBP, ECI1, ECM1, ECM2, EDEM1, EDN1, EDNRB, EEF1A1, EEF1A2, EEF1D, EFEMP1, EFHD2, EGF, EGFR, EGR3, EI24, EIF2B1, EIF3E, EIF3F, EIF4A1, EIF4A3, EIF4B, EIF4G1, EIF4G2, EIF4G3, EIF5, EIF5A, ELAC1, ELANE, ELAPOR1, ELF3, ELL2, ELOVL3, EMILIN3, EML2, EML4, EN2, ENG, ENO2, ENPP2, ENPP4, ENPP5, ENTPD1, EOMES, EP400, EPB41, EPB41L3, EPB42, EPHA4, EPHB3, ERBB2, ERC1, ERCC2, ERCC5, ERG, ERGIC3, ERMAP, ERO1B, ESD, ESPL1, ESR1, ESS2, ETNK1, ETNK2, ETS2, ETV4, EVL, EWSR1, EXO1, EXOC2, EXOC4, EXOSC7, EYA2, EYA4, EZR, F10, F11R, F2, F7, FABP5, FAM111B, FAM149A, FAM153A, FAM167A, FAM169A, FAM217B, FAM3D, FAM8A1, FANCA, FANCI, FASN, FAXDC2, FBLN5, FBN1, FBP1, FBXL20, FBXO27, FBXO32, FBXO33, FBXO42, FBXW10B, FBXW4, FBXW7, FBXW8, FCGR3B, FCN1, FDPS, FDX1, FEM1A, FER, FGD1, FGF11, FGF12, FGF17, FGF18, FGF19, FGF2, FGF20, FGF7, FGF9, FGFR1, FGFR2, FGFR3, FGR, FHDC1, FHL1, FHL2, FIG4, FIGNL1, FIRRM, FJX1, FLI1, FLNB, FLOT1, FLOT2, FLT3LG, FMO1, FNDC3A, FOLR1, FOS, FOXD1, FOXK2, FOXN3, FTH1, FUT4, FXYD5, FYN, FYRD1, FZD1, FZD4, FZD6, FZD7, G0S2, G6PC3, G6PD, GAB1, GABRP, GAD1, GADD45A, GALNT5, GALNT6, GART, GAS6, GAS7, GATA1, GATA2, GATA4, GATD3, GBA2, GBP1, GBP2, GBP6, GCDH, GCH1, GCLC, GCNT4, GDA, GFM2, GFRA1, GFRA2, GHR, GID4, GIMAP1, GINS2, GJD4, GLA, GLI3, GLRX, GLS, GLUL, GM2A, GMNN, GNA14, GNAO1, GNB1, GNG11, GNG12, GNG4, GNG7, GNG8, GNGT1, GNGT2, GNPTAB, GNS, GOLT1B, GORASP2, GP1BB, GP6, GPATCH2, GPD2, GPHN, GPI, GPM6A, GPM6B, GPNMB, GPR12, GPR137, GPR137B, GPR22, GPR37, GPRASP3, GRB10, GRB14, GRB2, GRB7, GRHL2, GRIA2, GRIN2B, GRK5, GRK6, GSE1, GSTA4, GSTK1, GSTM1, GSTM2, GSTM3, GSTO1, GSTT2, GTF2B, GTF2F1, GTF2H3, GTF2I, GTF3C1, GTPBP2, GUCY1A1, GULP1, GYG1, GYPC, GZMA, GZMB, H1-2, H1-3, H2AC18, H2AC8, H2AX, H3C15, H4C9, HADH, HADHA, HAL, HAPSTR1, HARS1, HAUS2, HAX1, HCAR3, HCLS1, HDAC1, HDAC2, HDAC4, HDGF, HDGFL3, HDLBP, HGF, HID1, HIF1A, HILPDA, HIPK2, HLA-B, HLA-C, HLA-DMA, HLA-DMB, HLA-DOB, HLA-DPA1, HLA-DQB1, HLA-F, HLA-G, HMBOX1, HMGCS2, HMGN4, HMMR, HNRNPA0, HNRNPA2B1, HNRNPC, HNRNPLL, HOXA1, HOXA13, HOXB7, HOXD4, HPGD, HPRT1, HPS1, HPSE, HRAS, HS3ST3B1, HSBP1, HSD11B2, HSP90AA1, HSPA1B, HSPA4, HSPA8, HTATIP2, HTR7, HYOU1, IARS1, IBA57, ICAM1, ICAM3, ICOS, ID2, ID4, IDH3G, IDO1, IDS, IFI16, IFI44L, IFIT1, IFIT2, IFITM1, IFNA10, IFNA17, IFNAR1, IFNGR2, IFT172, IFT38, IFT46, IFT88, IGF1, IGF2BP2, IGF2BP3, IGFBP2, IGFBP5, IKZF3, IKZF5, IL10RB, IL12A, IL12B, IL12RB2, IL13RA1, IL13RA2, IL16, IL17A, IL1A, IL1B, IL1RAP, IL20RA, IL24, IL27RA, IL2RA, IL33R, IL36R, IL3RA, IL6, IL7, ILF3, IMMT, INAVA, INCENP, ING3, INHBA, INO80B, INO80E, INPP4B, INPP5D, INTS10, IPO11, IPO13, IPO5, IPO8, IQCK, IRAG1, IRAK1, IRAK3, IRF1, IRF3, IRF5, IRF6, IRS1, IRX3, ITGA1, ITGA2, ITGA2B, ITGA3, ITGA7, ITGAV, ITGAX, ITGB2, ITGB7, ITIH1, ITM2A, ITPA, ITPR1, ITPR3, ITSN2, JAG1, JAK1, JAM2, JUN, KAT2B, KAT5, KAT6B, KAT8, KCNA6, KCNJ15, KCNJ4, KCNK1, KCNK15, KCNK6, KCNS2, KCTD12, KCTD20, KDM1A, KDM4B, KDM4C, KDR, KERA, KHDC1L, KHDC4, KHK, KIAA0232, KIF11, KIF14, KIF1B, KIF5B, KIFC1, KIFC2, KIFC3, KIN, KIR2DL3, KIT, KLF2, KLF3, KLF6, KLHL1, KLHL20, KLHL4, KLHL5, KLK6, KLRB1, KMT5C, KNTC1, KPNB1, KRAS, KRCC1, KRT20, KRT31, KRT7, KRT71, L1CAM, LAD1, LAMA2, LAMA4, LAMB1, LAMB2, LAMP2, LAMTOR5, LAPTM4B, LBX1, LCK, LCN2, LCORL, LCP2, LCT, LDAH, LDHA, LDHAL6A, LDLR, LDLRAD4, LEPR, LEPROT, LETM1, LGALS2, LGALS3BP, LGR4, LHCGR, LHFPL5, LHFPL6, LHX6, LIG1, LILRB4, LLGL1, LLGL2, LMNA, LMNB1, LMO2, LOX, LPXN, LRBA, LRP1, LRP3, LRP8, LRRC15, LRRC32, LRRC45, LRRC75B, LSM2, LSM3, LSR, LTBP1, LTBP2, LTO1, LUM, LY9, LYN, LYST, LZTS1, MAB21L2, MACROD2, MAD1L1, MAD2L1, MAGEF1, MAL2, MALT1, MAN1A1, MAN1B1, MAN1C1, MAOA, MAP1B, MAP2K1, MAP2K2, MAP2K3, MAP2K4, MAP2K6, MAP2K7, MAP3K4, MAP3K7, MAP4K1, MAP4K2, MAP4K5, MAPK1, MAPK10, MAPK11, MAPK14, MAPK3, MAPK9, MAPKAPK2, MARCO, MARF1, MASP1, MAST1, MAT1A, MATN4, MBD4, MBNL3, MBP, MBTPS2, MCAM, MCL1, MCM10, MCM2, MCM4, MCM7, MDH1, MDH1B, MDK, MDM2, MDN1, MEAK7, MED23, MED29, MED8, MEF2A, MEFV, MEIS1, MET, MFAP2, MFAP3L, MFN2, MGAT2, MGAT3, MGAT4B, MGP, MIA, MIA2, MIB2, MID2, MIF, MIP, MISP, MITF, MKKS, MLST8, MME, MMP10, MMP11, MMP13, MMP14, MMP7, MMP9, MMUT, MN1, MNAT1, MOCS2, MORC2, MPDU1, MPHOSPH8, MPI, MPND, MPP3, MPP7, MPPED2, MPZL2, MREG, MRPL12, MRPL38, MRPS6, MRTO4, MS4A2, MSH2, MSH4, MSRB2, MSX1, MT1A, MT1M, MT2A, MTARC1, MTARC2, MTCL1, MTMR14, MTMR9, MTOR, MUC2, MX1, MXI1, MYB, MYBL1, MYBL2, MYC, MYF6, MYH10, MYH11, MYL6B, MYL9, MYO16, MYO1C, MYO6, MYOG, MYRIP, N4BP2L1, NAA10, NAA38, NAALADL1, NAGPA, NAMPT, NAP1L1, NAP1L4, NAV2, NBL1, NCAM1, NCAPG, NCK1, NCK2, NCKAP1, NCOR2, NDRG1, NDRG2, NDUFA1, NDUFA13, NDUFA5, NDUFAB1, NDUFB6, NDUFS5, NEBL, NEDD9, NEFL, NEIL1, NEK1, NEK2, NELFB, NEMF, NEO1, NES, NEU1, NEURL3, NEUROG3, NEXMIF, NFIL3, NFKB1, NFKB2, NFKBIA, NFKBIL1, NFRKB, NFYA, NFYB, NGF, NIBAN3, NIPSNAP1, NIPSNAP3B, NKX3-1, NKX6-3, NLN, NLRP2, NME1, NME7, NMRK1, NMS, NNMT, NOCT, NOD1, NONO, NOVA2, NOXA1, NPDC1, NPEPPS, NPFFR2, NPHS1, NPL, NPNT, NPPB, NPR3, NPTX1, NPY1R, NR1D1, NR1H4, NR2F1, NR2F2, NR3C1, NR4A1, NR4A2, NR4A3, NRAS, NRCAM, NRIP1, NT5C3B, NUCKS1, NUCLEOLIN, NUDT19, NUDT4, NUMB, NUP153, NUP188, NUP205, NUP62CL, NUP88, NUP93, NUSAP1, NXN, OAS1, OBSL1, OCLN, ODC1, OIP5, OLFM1, OLFML2A, OLR1, OMD, OR10AG1, OR2B11, OR2M3, ORC2, ORC4, OSBPL10, OSBPL1A, OSBPL8, OSR1, OTUD5, OVOL2, OXSR1, P2RY10, P3H2, P3H4, P4HA1, PABPC4, PAFAH1B1, PAICS, PAIP1, PAK2, PAK3, PAK4, PAK6, PALLD, PANK3, PAPOLA, PAQR3, PARD6B, PARD6G, PARM1, PARP1, PARVB, PAWR, PAX5, PAX6, PBX2, PCCA, PCDHB11, PCDHB2, PCDHGA12, PCGF3, PCK1, PCNA, PCOLCE, PCSK6, PDAP1, PDE11A, PDE2A, PDE4B, PDE4DIP, PDE8A, PDGFC, PDGFD, PDGFRA, PDHB, PDIA6, PDLIM1, PDLIM3, PDLIM4, PDLIM5, PDZK1IP1, PEG10, PEX11A, PEX16, PFKFB3, PFKL, PFKP, PFN1, PGAM2, PGBD5, PGD, PGLYRP1, PGM2L1, PGRMC1, PGRMC2, PHACTR1, PHF3, PHIP, PHKA1, PHKA2, PHLDA1, PHLDA2, PHLDB2, PHLDB3, PHOX2A, PHYHD1, PI3, PIAS3, PICALM, PIK3C2G, PIK3CA, PIK3CD, PIK3CG, PIK3R3, PIK3R4, PIK3R5, PIM1, PIM2, PIN1, PIP5K1C, PITPNB, PITPNC1, PITRM1, PITX2, PJA1, PKD2, PKHD1, PKN1, PKNOX1, PLA2G1B, PLA2G2F, PLA2G4E, PLA2G7, PLAC8, PLAT, PLAU, PLCG1, PLCG2, PLCL1, PLCXD1, PLD6, PLEK, PLEKHS1, PLET1, PLG, PLIN3, PLK4, PLOD2, PLPP3, PLPPR2, PLS1, PLSCR4, PLTP, PLXNB2, PMF1, PMM1, PMP22, PNP, PNRC1, PNRC2, POGLUT2, POLA2, POLD1, POLD4, POLE2, POLR1C, POLR2B, POLR2D, POLR2G, POLR2H, POLR2K, POLR2L, POLR2M, PON1, POP7, POU2AF1, POU2F2, POU2F3, POU4F1, PPARD, PPFIBP2, PPM1F, PPM1J, PPP1CB, PPP1CC, PPP1R15A, PPP1R1C, PPP1R26, PPP2CA, PPP2CB, PPP2R1A, PPP2R1B, PPP2R2B, PPP2R5C, PPT2, PRC1, PRDX2, PREX1, PRG4, PRKAA2, PRKACA, PRKAR1B, PRKAR2A, PRKCA, PRKCB, PRKCD, PRKCI, PRKCQ, PRKCZ, PRKG2, PRKX, PRL, PRLR, PRM3, PRODH, PROM1, PRPS1, PRR11, PRSS1, PRSS2, PRSS23, PRTG, PRX, PSAT1, PSENEN, PSIP1, PSMA1, PSMA4, PSMA7, PSMA8, PSMB5, PSMB7, PSMB8, PSMC1, PSMC2, PSMC4, PSMC5, PSMC6, PSMD1, PSMD2, PSMD3, PSMD4, PSMD5, PSMD7, PSMD8, PSME1, PSME4, PSMG2, PSORS1C2, PSRC1, PTBP1, PTCD3, PTDSS2, PTEN, PTGDS, PTGER2, PTGER3, PTGES, PTGES3, PTGIR, PTH1R, PTHLH, PTK2B, PTMA, PTP4A1, PTP4A3, PTPA, PTPN1, PTPN12, PTPRC, PTPRF, PTPRG, PTPRR, PTX3, PXK, PYGM, QPCT, QSOX1, RAB11A, RAB13, RAB25, RAB27A, RAB27B, RAB31, RAB32, RAB38, RAB3B, RAB5A, RAB5C, RAB5IF, RAB8B, RABGGTB, RAC1, RAC2, RACGAP1, RACK1, RAD1, RAD17, RAD21, RAD23A, RAD51, RAD54B, RAD54L, RALBP1, RAMAC, RAMP1, RAMP2, RAMP3, RANGAP1, RAP1A, RAP1B, RAP1GAP, RAP1GAP2, RAPGEF2, RARA, RARG, RARRES1, RASD1, RASGEF1B, RASGRF1, RASGRP2, RASSF4, RB1, RBBP7, RBFOX2, RBKS, RBL2, RBM12, RBM25, RBM3, RBM39, RBM47, RBM6, RBMS1, RBMS2, RBMX, RBMXL2, RBP7, RBPMS2, RBX1, RCAN1, RCN1, RECK, REEP1, REPS2, RER1, RERE, RET, REXO2, RFC3, RFFL, RGCC, RGS1, RGS2, RHOB, RHOC, RHOG, RHOU, RIF1, RIOX1, RIOX2, RLIM, RMI1, RMND5A, RNASE4, RNASEH2C, RND3, RNF126, RNF187, RNF4, RNF5, ROBO2, RPA1, RPA4, RPAP3, RPE, RPGR, RPH3A, RPL10, RPL10A, RPL13, RPL13A, RPL18, RPL26L1, RPL28, RPL30, RPL35, RPL38, RPL3L, RPL4, RPL5, RPL9, RPS11, RPS17, RPS25, RPS4X, RPS4Y1, RPS6KA1, RPS6KA2, RPS6KA3, RPS6KA4, RPS6KB2, RPS9, RRAD, RRM1, RRM2, RTCA, RTN1, RUBCN, RUNX3, RUSC1, RUVBL1, RUVBL2, RXRA, S100A7, S100A8, S100B, S100P, S1PR1, SAA1, SAA4, SACK1D, SAMD4A, SAMSN1, SARDH, SAT1, SATB1, SBSPON, SCAMP1, SCAMP3, SCARA5, SCG5, SCGB2A1, SCNN1A, SCPEP1, SCRN1, SDC1, SDCBP, SEC14L1, SEC23A, SEC24D, SEC61A1, SECTM1, SELENOP, SELP, SEMG1, SERPINA3, SERPINB2, SERPINB5, SERPINE1, SERPINH1, SESN1, SESN3, SETMAR, SFTPA1, SGCG, SGK1, SGO1, SH2B3, SH2D2A, SH3BGRL2, SH3GL2, SHANK3, SHB, SHC1, SHC2, SHCBP1, SHE, SHH, SHISAL1, SHMT2, SHOX2, SIGMAR1, SIK1, SIPA1L1, SIVA1, SKP1, SKP2, SLA, SLC10A2, SLC15A3, SLC16A5, SLC17A7, SLC19A2, SLC20A1, SLC25A1, SLC25A12, SLC25A24, SLC25A28, SLC25A3, SLC25A31, SLC27A2, SLC27A5, SLC29A1, SLC2A1, SLC30A5, SLC31A2, SLC35A3, SLC35A5, SLC35B4, SLC35D1, SLC35D4, SLC36A4, SLC37A4, SLC38A1, SLC38A12, SLC38A2, SLC39A8, SLC3A1, SLC44A1, SLC44A5, SLC45A3, SLC47A2, SLC4A7, SLC6A14, SLC6A15, SLC6A6, SLC6A8, SLC7A1, SLC8A3, SLFN12L, SLFN5, SMAD2, SMAD3, SMAD4, SMAD6, SMARCC2, SMARCD2, SMC3, SMIM14, SMIM3, SMPD1, SMYD3, SNAI2, SNAPC1, SND1, SNPH, SNRPB, SNRPC, SNRPD2, SNRPE, SNRPG, SNX1, SNX10, SNX16, SNX3, SNX9, SOCS1, SOD1, SOD2, SORBS1, SORL1, SOS1, SOWAHA, SOX13, SOX15, SOX3, SOX9, SP100, SP110, SP3, SP5, SPAG1, SPANXD, SPAST, SPC25, SPDEF, SPECC1L, SPIB, SPINK1, SPINT1, SPINT2, SPN, SPOCK3, SPP1, SPRR2D, SPRY1, SPRY4, SPTAN1, SRC, SRCIN1, SREBF1, SRPRB, SRPX, SRRM1, SRSF1, SRSF10, SRSF11, SRSF2, SRSF6, SRSF7, SSB, SSPN, SSTR2, ST8SIA4, STAB1, STAM2, STAT1, STAT2, STAT4, STAT5A, STAT5B, STBD1, STC1, STC2, STIL, STIP1, STK24, STK26, STK3, STK39, STMN1, STRAP, STRN3, STS, STX3, STX7, STXBP2, STXBP5, SUGT1, SULF1, SUMO1, SUN2, SUPT4H1, SURF1, SYK, SYNC, SYNCRIP, SYNJ1, SYTL4, TAC3, TACC1, TADA3, TAF1B, TAF1D, TAF5, TARS1, TAS2R40, TBC1D9, TBCA, TBL1XR1, TBX21, TBX3, TCF15, TCF19, TCF7, TCN2, TCP11, TEAD1, TENT5A, TENT5C, TERF2, TES, TEX19, TFAP2C, TFAP4, TFB2M, TFDP2, TFPI2, TFRC, TGFB3, TGM2, THBS1, THBS2, THPO, THY1, TIAM1, TIAM2, TIMM9, TIMP1, TIMP3, TIPIN, TLE3, TLE5, TLN1, TLR1, TLR7, TMCC3, TMCO6, TMED2, TMEFF2, TMEM106B, TMEM109, TMEM123, TMEM158, TMEM165, TMEM237, TMEM25, TMEM255A, TMEM47, TMEM59, TMEM68, TMEM69, TMPO, TMPRSS2, TMPRSS3, TMSB4Y, TMT1A, TMX2, TMX4, TNFAIP6, TNFAIP8, TNFRSF10C, TNFRSF10D, TNFRSF11B, TNFRSF1B, TNFRSF25, TNFRSF4, TNFRSF9, TNFSF8, TNFSF9, TNIP2, TNKS, TNKS2, TNNI3, TNP2, TNRC6C, TNS3, TNXB, TOB1, TOB2, TOLLIP, TOM1L2, TOMM34, TOP1, TOP2A, TP53, TPGS2, TPM1, TPM4, TPP1, TPR, TPT1, TPX2, TRAF3, TRAF6, TRAM2, TRAPPC9, TRIAP1, TRIB1, TRIB2, TRIB3, TRIM16, TRIM22, TRIM28, TRIM32, TRIM4, TRIQK, TRMT2B, TRPC4AP, TRPM8, TSC2, TSC22D3, TSPAN1, TSPAN12, TSPAN32, TSPAN33, TSPAN4, TSPAN6, TSPO, TSSK6, TTC12, TTC39A, TTK, TTLL12, TUBB2A, TUBB2B, TWF1, TXNDC5, TXNIP, TXNRD1, TXNRD3, TYRO3, TYRP1, U2AF1, UACA, UBA2, UBE2D1, UBE2G2, UBE2H, UBE2J2, UBE2QL1, UBE2T, UBE2U, UBE2Z, UBE4B, UBR1, UBXN2A, UBXN4, UBXN6, UCK2, UCKL1, UFM1, UGGT1, UGT1A10, UGT1A6, UGT1A8, ULK1, UPB1, UQCRFS1, USP11, USP4, USP9X, UTRN, VASH1, VASN, VAV1, VAV3, VCAM1, VCL, VEGFB, VGLL1, VHL, VIL1, VIM, VLDLR, VPREB3, VPS13C, VPS52, VWF, WARS1, WAS, WASHC3, WASL, WDR26, WDR3, WDR37, WDR43, WEE1, WFIKKN1, WFS1, WIPF1, WNK1, WNT11, WNT2, WNT2B, WNT5A, WNT8A, WNT9B, WSB1, XAB2, XAF1, XBP1, XPA, XPC, XPO1, XRN1, XYLT1, YBX2, YIPF6, YTHDC1, YWHAB, YWHAE, YWHAG, YY1, ZBTB14, ZBTB16, ZBTB18, ZC3H15, ZC3HAV1, ZCCHC24, ZDHHC13, ZDHHC21, ZFPM1, ZKSCAN5, ZMAT3, ZMPSTE24, ZMYM2, ZNF16, ZNF185, ZNF217, ZNF276, ZNF304, ZNF385B, ZNF444, ZNF623, ZNF652, ZNF664, ZNF704, ZNF706, ZNF750, ZNF813, ZNF862, ZNF879, ZNRF2, ZRSR2, ZSCAN16, ZSCAN31, ZSWIM5, ZWILCH, ZWINT, ZYX
